Paper: PMC4031637
Source: Rummagene, which extracts columns of genes from supplementary tables. Genes are given as human symbols even where the study used another organism, and not in the table's order.

Column: mp201386x10.xls-Hoja1-Locus
Caption: Click here for additional data file
Genes (8): APOE, BIN1, CLU, CR1, NEDD9, PICALM, SLC24A4, UTRN

Column: mp201386x10.xls-Hoja2-Locus
Caption: Click here for additional data file
Genes (5): APOE, BIN1, CLU, CR1, PICALM

Column: mp201386x14.xls-SNAPResults_21-GeneName
Caption: Click here for additional data file
Genes (5): ATP5PD, JPT1, KCTD2, MRPL58, SLC16A5
